Source: Rummagene, which extracts columns of genes from supplementary tables. Genes are given as human symbols even where the study used another organism, and not in the table's order.

Genes (6): EQTN, ACR, ACRBP, SPESP1, SPACA7, INSL6
Column: 41467_2025_57980_MOESM2_ESM.pdf-1-Gene

Genes (336): GNPTG, SRPRB, MEGF9, GALNT12, SEMA6A, SCARB2, EQTN, FXYD5, STIMATE, TPST2, MRC1, APOF, CX3CL1, ENTPD6, GALNT7, PRND, LRPAP1, TPST1, TEX101, ROR2, COL6A6, MGAT4D, COQ3, ADAM32, DDX47, SPACA5, TLR6, FETUB, B4GALT1, B4GALT3, FKBP9, GLCE, ADAM2, TACC2, ERGIC3, APMAP, MANEA, KNG1, C1orf56, LAMP1, KLHL14, LYPD4, MERTK, FN1, TOP2B, XXYLT1, ZC3H14, LDLR, IGFBP6, FNBP1, NCLN, FAM3D, MANSC1, DHX8, LDHB, SLC9A2, CACNA1E, PIK3C2G, CPXM1, FUT8, BICDL2, SDC3, GPD1, LRRC8D, FREY1, NID2, SIL1, CEP162, SSC5D, CNNM1, CD248, SPARCL1, ZBTB7C, ITGB1, GPC6, LAMB2, LOX, FRZB, PRSS50, CFAP251, ITIH4, FSTL1, NUP98, RYR3, RSL1D1, IGSF10, ARHGEF10, GPC4, C1QC, SPINK2, SLC39A6, GHR, FAM3C, RGMA, CHGA, ANAPC7, SYNE2, SMO, TNS2, CSRP1, CDH13, LIPG, LTBP1, NF1, SLC39A10, DKKL1, SEC61B, H2AZ1, APP, IGFBP5, ZAN, CASD1, WNT9B, PRCP, ACE, TCTN1, COLGALT1, MCM3AP, RPS21, KCNE3, QSOX2, AP5Z1, SELENOP, STAT6, KRT16, PAM, OS9, NOL8, XYLT2, CTSD, INSL6, GSN, ECM1, TENM1, CLU, SACS, GRM7, ALB, NSG1, CD55, SDC2, HSP90B1, EXT2, PI16, SPEG, SPAG4, SUCO, KIAA0319L, AGRN, LASP1, SPESP1, LARP4B, ERP44, ITIH1, RPGRIP1L, PLXNB1, PLTP, GALNT3, TTBK1, PDPN, MSTN, YIPF3, GALNT10, ATP6V1C2, PCSK1N, MRPS31, MMP8, EBP, TRIL, EFNB1, STIM1, B3GNT9, GXYLT1, IL7R, GOLM2, SHISA5, ECSCR, CHST2, ADGRL2, TMED10, COL18A1, MAN1B1, AHSG, APOA1, QSOX1, B3GALNT1, NID1, XYLT1, POLR3B, CANX, GPC2, CDH6, HILPDA, PTPRG, ZPBP, MMP14, SEMA4D, MED19, MGAT2, GRIP1, KRT12, FAM50B, GNPTAB, NUCB2, TXNDC16, LRP8, RCE1, LPP, SYTL1, TOMM34, MIA3, FAM3A, RNF187, SYAP1, VIT, FOXRED2, EMB, CALR3, RMDN3, PCOLCE, CNPY3, CD99L2, ACRBP, GLG1, LCAT, GPR37, PTK7, GASK1B, ELMO2, SDF4, RXYLT1, TMEM165, SUSD2, B4GALT7, SLC29A1, EGFL7, TMEM115, PRKCSH, GPR108, BOLA3, NAGPA, VLDLR, GOLIM4, B3GLCT, KIAA2013, LRP2, TP53I13, EEIG2, LRRN4, VWA8, WDFY3, IZUMO4, SERPINF2, NUCB1, TMEM123, PSAP, NECTIN3, AEBP1, BPNT2, ENG, SEL1L, SLC38A10, LIPC, LMAN1, FZD6, COL12A1, CSPG4, FIMP1, TMEM108, HGFAC, AP1G1, NR1I3, HSPG2, GALNT2, HEG1, TMEM255A, CD46, CD99, HSPA5, LYPD6, FAM174A, TMEM132A, DNAJB9, NPDC1, KANSL3, OGN, TMPRSS12, COL14A1, TTN, FGA, MGAT1, LAMA5, ZIC5, GNS, EFEMP1, IP6K1, LRP1, EFNB3, B3GAT2, CALU, AMPD1, PAPLN, ALPL, ACR, OLFML2B, APOE, ZNF462, LTBP4, ART3, COL15A1, F10, MSN, THRA, HYOU1, GPR107, DAG1, GPC1, INSL3, PTTG1IP, SH2D3C, LTBP2, PDILT, DPEP3, CRELD2, NRP2, VCAN, SPACA7, SERPINH1, FLRT2, NDUFB8, LTBP3, NFASC, SEZ6, SUN2, NSD3, VTN
Column: 41467_2025_57980_MOESM8_ESM.xlsx-Fig_3-Unnamed_1

Paper: PMC11920050
